Paper: PMC6117297
Source: Rummagene, which extracts columns of genes from supplementary tables. Genes are given as human symbols even where the study used another organism, and not in the table's order.

Column: 41467_2018_6021_MOESM4_ESM.xlsx-GSEA_QIU_DOWN-Unnamed_1
Caption: risk of acquired mutations due to the use of error-prone non-homologous end joining-mediated DNA repair**2**  Supplementary Data 1
Genes (60): APCDD1 ARPP21 BTNL9 BUB1 CCNE2 CD48 CDCA7 CDK6 CDT1 CHDH CHEK1 DHFR DNTT E2F2 ENDOD1 FIGNL1 GINS1 HNRNPLL IL7R IRF8 LIG1 LRR1 MATN2 MATR3 MBOAT1 MCM2 MILR1 MMS22L NDUFA9 NUDT21 PDGFRB PLK4 POLA1 PSMB7 RFC5 RGS10 RPS27L RRM1 RRM2 RUMY1 SAP30 SATB1 SELL SGO1 SH2D5 SKP2 SLC22A3 SOX4 SPCS3 SPNS3 TESPA1 TIPE2 TK1 TM6SF1 TMEM167A TMPRSS3 TOPBP1 TUBA8 WDR76 XPO1
